Paper: PMC8280776
Source: Rummagene, which extracts columns of genes from supplementary tables. Genes are given as human symbols even where the study used another organism, and not in the table's order.

Column: fcell-09-675465.nxml--Gene
Caption: caused by defective mitochondrial protein synthesis. Mutations or deficiencies in mitochondrial protein translation factors (**Table 1**)  Mitochondrial translation factor mutations and related diseasesMTIF2MTIF3EFTUEF-TSmtEF-G1mtEF4RRFEF-G2mtC12orf65LRPPRC
Genes (10): GFM1, GFM2, GUF1, LRPPRC, MRRF, MTIF2, MTIF3, MTRFR, TSFM, TUFM

Column: fcell-09-675465.nxml--Protein
Genes (7): GFM1, GFM2, LRPPRC, MTIF2, MTIF3, MTRFR, TUFM
